Paper: PMC11447359
Gene lists read by software from the paper's tables and supplementary files (Rummagene). Names were converted to human gene symbols, whatever the organism studied; row order is not kept.

Column: main.nxml-Table_1-Reference
Genes (23): ACTA2, BMP1, CALD1, CAPN1, CAPN2, CASP3, COL3A1, DGAT1, FAP, HSP90B1, HSPA1A, HSPA4, HSPA5, HSPA8, HSPA9, LOX, MYH9, MYL9, PDGFA, PPARG, S100A4, TAGLN, VIM
